Gene lists read by software from the paper's tables and supplementary files (Rummagene). Names were converted to human gene symbols, whatever the organism studied; row order is not kept.

Genes (2070): A4GALT, AAGAB, AAK1, AAR2, ABCA5, ABCB1, ABCB4, ABCC1, ABHD12, ABHD2, ABHD3, ABHD4, ABHD5, ABI1, ABLIM2, ABRA, ABTB2, ACKR1, ACLY, ACOT7, ACOT9, ACP2, ACSBG1, ACSL3, ACSL4, ACSS3, ACTC1, ACTG2, ACTN1, ACTN2, ACTN4, ACTR1A, ACTR2, ACTR3, ACVR1C, ADAM15, ADAM17, ADAMTS1, ADAMTS19, ADAMTS2, ADAMTS4, ADAMTS5, ADAMTS8, ADAMTSL5, ADCY4, ADGRE5, ADGRG3, ADGRL4, ADIPOQ, ADM, ADO, ADORA1, ADPRHL1, ADRM1, ADSS2, AFF4, AGFG1, AGO2, AGTRAP, AIRIM, AK4, AKAP12, AKIRIN1, AKIRIN2, AKR1B15, AKR1C1, AKT3, ALDH1A3, ALDH1B1, ALDH4A1, ALG2, ALKBH2, ALKBH8, ALOX5, ALPK3, ALYREF, AMD1, AMMECR1L, AMOTL1, AMPD3, ANAPC7, ANGPT2, ANGPTL1, ANGPTL2, ANGPTL4, ANKRD1, ANKRD10, ANKRD17, ANKRD2, ANKRD28, ANKRD37, ANKRD52, ANKRD54, ANKRD9, ANXA1, ANXA11, ANXA2, ANXA3, ANXA4, ANXA5, AOPEP, AP1S2, AP4S1, AP5M1, APBB1IP, APOL2, APOLD1, AQP3, AQP9, ARAP2, ARB2A, ARC, ARF1, ARF4, ARF6, ARFGAP2, ARFGAP3, ARHGAP1, ARHGAP10, ARHGAP17, ARHGAP20, ARHGAP23, ARHGAP24, ARHGDIA, ARID5A, ARID5B, ARK2N, ARL14EP, ARL5A, ARL5B, ARL6IP5, ARL8B, ARMC7, ARMC8, ARMCX1, ARMCX2, ARMCX3, ARMCX6, ARPC4, ARPC5L, ARPP19, ARRDC3, ARRDC4, ARSB, ARVCF, ASAP1, ASB5, ASCC3, ATAD3B, ATAD3C, ATF1, ATF3, ATF6, ATG12, ATG4A, ATG4B, ATOH8, ATOSB, ATP11B, ATP11C, ATP13A3, ATP1A1, ATP1B1, ATP1B3, ATP2B1, ATP6V0A2, ATP6V0B, ATP6V0C, ATP6V1F, ATP7A, ATP9A, ATR, ATXN10, ATXN1L, AUTS2, AXIN1, AXL, AZIN1, B3GAT3, B3GNT5, B4GALT1, B4GALT3, B4GALT5, BACE2, BACH1, BACH2, BAG1, BAG3, BATF3, BAZ1A, BBS5, BCAR1, BCAR3, BCCIP, BCL3, BCL7B, BCL7C, BCL9, BCO2, BDKRB2, BEGAIN, BEND3, BEST3, BHLHE40, BIN3, BLMH, BLOC1S2, BLOC1S4, BLOC1S6, BLTP3B, BMAL1, BMP1, BMP2K, BMPR1A, BMPR2, BOK, BPNT2, BRD2, BRD4, BRI3, BTD, BTG2, BTG3, C10orf67, C11orf24, C11orf58, C11orf68, C11orf96, C14orf119, C14orf132, C17orf58, C19orf53, C1orf198, C1orf21, C2CD4A, C2orf69, C3orf52, C4orf54, C5orf24, C6orf89, C8orf33, CA13, CAAP1, CACHD1, CALHM2, CALU, CAMK2D, CAPN15, CAPN2, CARNMT1, CARS1, CASP3, CASP7, CAST, CAVIN1, CBARP, CBFB, CBLB, CBX3, CCDC117, CCDC136, CCDC197, CCDC71L, CCDC90B, CCDC91, CCL2, CCL21, CCN1, CCN2, CCNB1IP1, CCNJ, CCNL1, CCRL2, CCSER2, CD14, CD151, CD163, CD164, CD226, CD248, CD276, CD2BP2, CD300E, CD44, CD55, CD58, CD59, CD63, CD79A, CDC37L1, CDC42EP3, CDH2, CDK13, CDK2AP2, CDK4, CDK5R1, CDK6, CDK8, CDKL5, CDKN1A, CDO1, CDR2, CDR2L, CEBPG, CEMIP2, CENPN, CEP170B, CES2, CFL2, CHAC1, CHAC2, CHCHD10, CHCHD5, CHD1, CHD1L, CHD7, CHI3L1, CHMP1B, CHMP4B, CHORDC1, CHP1, CHPF2, CHRD, CHRDL2, CHST1, CHST15, CHST3, CHST7, CHSY1, CHSY3, CHUK, CIAO2B, CIAPIN1, CIC, CIP2A, CISH, CITED2, CKAP4, CKAP5, CKS2, CLCF1, CLDN12, CLDN9, CLDND1, CLEC16A, CLEC2B, CLIC1, CLIC4, CLIP1, CLN8, CLP1, CLTB, CLTC, CMC2, CMIP, CMKLR1, CMTM4, CMTM5, CNDP2, CNIH4, CNKSR1, CNKSR2, CNN1, CNN3, CNOT12, CNOT9, CNRIP1, COA7, COL6A1, COL6A2, COL6A3, COLQ, COMP, COP1, COQ10B, CORO1C, CORO6, COX10, COX15, CPAMD8, CPEB4, CR1, CRCP, CREB5, CREM, CRIM1, CRIP2, CRISPLD2, CRK, CRLF1, CRY1, CRYAB, CRYBB3, CSF1, CSF2RB, CSF3R, CSGALNACT2, CSNK1A1, CSPG4, CSRNP1, CSRNP2, CSRP3, CSTF2T, CSTPP1, CTBP2, CTNNA1, CTNNAL1, CTPS1, CTR9, CTSB, CTSG, CTSL, CTTN, CUL1, CUTC, CX3CL1, CXCL1, CXCL2, CXCR1, CYB5R3, CYCS, CYFIP1, CYLD, CYP1B1, CYP2J2, CYP2R1, CYP4Z1, CYRIA, CYRIB, CYSTM1, DAB2, DAP, DAPK3, DAZAP2, DBN1, DBNL, DCAF4, DCDC2, DCTN5, DDAH2, DDIT3, DDR1, DDX28, DDX42, DDX5, DDX50, DDX52, DEDD, DEGS1, DENND4A, DENND5A, DENND5B, DEPP1, DERL2, DES, DEXI, DGAT1, DGAT2, DGKD, DGKZ, DHCR24, DHDDS, DHX32, DHX34, DHX37, DIAPH1, DIMT1, DIO2, DLG5, DLGAP4, DLK1, DMPK, DMWD, DNAAF2, DNAAF3, DNAJA1, DNAJA2, DNAJA4, DNAJB1, DNAJB11, DNAJB4, DNAJB5, DNAJB9, DNAJC12, DNAJC27, DNAJC30, DNAJC5, DNM1L, DNMBP, DOC2A, DOK7, DOT1L, DPEP2, DPH3, DPM2, DRAM1, DSEL, DTX1, DTX4, DUS1L, DUSP1, DUSP10, DUSP14, DUSP16, DUSP2, DUSP4, DUSP5, DUSP8, DYNLT1, DYNLT3, DYRK1A, DYRK4, E2F3, E2F6, EAF1, EAF2, EBF4, ECE1, EDC4, EEF1A2, EEIG1, EEPD1, EFEMP2, EFR3A, EGLN1, EGLN3, EGR1, EGR2, EGR3, EHD1, EID2, EIF1, EIF2AK3, EIF2B4, EIF3J, EIF3M, EIF4E, EIF4G2, EIF5, ELAC1, ELK1, ELMOD1, ELN, ELOC, ELOVL5, EMC8, EMILIN1, EMP1, EMP3, ENAH, ENDOD1, ENG, ENO1, ENPEP, ENSA, ENTPD4, EOGT, EPHA2, EPM2AIP1, EPN1, EPS15L1, ERFE, ERO1A, ERP44, ERRFI1, ERVK3-1, ESYT2, ESYT3, ETS1, ETS2, ETV5, EXOC2, EXT1, EZH2, EZR, FABP5, FADS1, FADS3, FAM110B, FAM124B, FAM131A, FAM13A, FAM13B, FAM168B, FAM174A, FAM174C, FAM177A1, FAM20A, FAM20B, FAM20C, FAM219A, FAM222A, FAM222B, FAM241A, FARSB, FASN, FASTKD2, FASTKD5, FAT2, FBH1, FBLIM1, FBRSL1, FBXO10, FBXO27, FBXO3, FBXO34, FBXO45, FBXW5, FBXW7, FCGR2A, FCN3, FDX1, FDXACB1, FEM1B, FERMT2, FFAR2, FGF6, FGF9, FGFR1, FGR, FHL2, FICD, FIGNL2, FIP1L1, FITM2, FJX1, FKBP10, FKBP14, FKBP1A, FKRP, FLI1, FLII, FLNA, FLNB, FLNC, FLRT2, FLRT3, FMNL2, FNBP1, FNDC3B, FNDC4, FNIP1, FNIP2, FOSL1, FOXK2, FOXO1, FOXO6, FPR1, FRMD3, FRMD8, FSAF1, FSD1L, FSIP1, FSTL3, FTL, FTSJ1, FUBP1, FUNDC2, FYRD1, FYTTD1, FZD10, FZD8, G0S2, G3BP2, GABARAPL1, GABPB1, GABRE, GADD45A, GADD45B, GALE, GALNT16, GALNT2, GANC, GAPVD1, GAREM1, GAS7, GBE1, GCNA, GCNT2, GCSAM, GDI2, GEM, GEMIN2, GFOD2, GFPT2, GGA3, GGPS1, GIMAP4, GIMAP7, GIMAP8, GIT1, GJA1, GK, GLIS2, GLIS3, GLRX2, GLRX3, GNA13, GNAS, GNG12, GNG5, GNL3L, GNPDA1, GOLIM4, GOLT1B, GON7, GORAB, GOSR1, GPA33, GPAA1, GPAT3, GPATCH11, GPR153, GPR179, GPSM1, GPSM2, GPX3, GRAMD2B, GRHL1, GRK4, GRK5, GRPEL1, GSDME, GSK3A, GSTP1, GTF2E2, GTF3C1, GTF3C2, GTPBP1, GYG1, GZF1, H1-10, H2AX, H2BC21, H3-3B, HABP2, HACD1, HACD3, HAPLN3, HAT1, HBEGF, HCK, HDAC5, HDAC9, HELB, HEPHL1, HERC4, HES1, HES4, HEXB, HEY1, HEYL, HHATL, HIC2, HIF1A, HIGD1A, HILPDA, HIPK2, HIVEP3, HK2, HLX, HM13, HMGA1, HMGXB3, HNRNPA2B1, HNRNPA3, HNRNPC, HNRNPH1, HNRNPH3, HNRNPU, HOGA1, HOMER1, HOMER2, HOOK2, HP, HPCAL1, HPCAL4, HPRT1, HPS3, HR, HRH1, HS3ST1, HSP90AB1, HSPA12A, HSPA13, HSPA1A, HSPA1B, HSPA5, HSPB1, HSPB7, HSPB8, HTRA3, HYOU1, HYPK, IAH1, IBTK, ICAM1, ICMT, IDH3A, IDI1, IER2, IER3, IER5, IFFO1, IFI16, IFITM2, IFITM3, IFNAR1, IFNGR1, IFRD1, IGF2, IGF2BP2, IGFBP4, IL12RB2, IL18, IL1R1, IL22RA1, IL31RA, IL36R, IL3RA, IL4R, IL6R, IMP4, INAFM2, INIP, INPP1, INPP4B, INPP5F, INSIG1, INTS12, INTS6, IPMK, IPO8, IQCB1, IQGAP1, IRAK1, IRF1, IRF2BPL, IRS2, ISOC1, ISOC2, IST1, ITGA5, ITGA7, ITGAE, ITGAV, ITGAX, ITGB1, ITGB3, ITIH3, ITIH4, ITPA, ITPK1, ITPKC, ITPRIP, IWS1, JADE1, JAK2, JAK3, JDP2, JMJD1C, JUN, JUNB, JUND, KATNA1, KATNBL1, KCNB1, KCNC4, KCNJ11, KCNJ15, KCNJ5, KCNK5, KCNN4, KCNQ4, KCP, KCTD1, KCTD15, KCTD2, KCTD5, KCTD6, KDELR2, KDELR3, KDM5C, KDR, KDSR, KIAA0040, KIAA0513, KIAA1191, KIAA1671, KIAA1755, KIF21A, KLF11, KLF14, KLF4, KLF5, KLF6, KLHL18, KLHL25, KLHL29, KLHL34, KLHL40, KLHL41, KPNA1, KRABD3, KRT80, KRTAP5-1, LAMA5, LAMB1, LAMB3, LAMC1, LAMTOR4, LARGE1, LARP1B, LATS2, LBP, LBR, LCAT, LCLAT1, LCMT2, LDLRAD3, LEMD3, LENG1, LETM1, LETM2, LFNG, LIF, LIMA1, LIMS1, LIPG, LITAF, LMCD1, LMNB1, LMO7, LMOD2, LNX2, LONRF3, LOXL2, LPAR1, LPGAT1, LRFN4, LRIF1, LRP12, LRP2BP, LRPAP1, LRR1, LRRC1, LRRC4, LRRC41, LRRC52, LRRC75A, LRRC8B, LRRFIP1, LRRFIP2, LRSAM1, LSM1, LSM7, LTBR, LYPLAL1, LYSET, LYSMD2, LYSMD3, MACF1, MACROH2A1, MACROH2A2, MAD2L1BP, MAEA, MAF1, MAFA, MAFB, MAFF, MAFG, MAGT1, MAN1A1, MAN2A1, MANBAL, MAP1LC3B, MAP1LC3C, MAP2K1, MAP2K3, MAP3K14, MAP3K7CL, MAP3K8, MAP3K9, MAP7D3, MAPK1IP1L, MAPK6, MAPK7, MAPK8IP1, MAPK8IP3, MAPKAPK2, MAPKAPK3, MAPRE1, MAPRE2, MARCHF3, MARK1, MAST2, MAST4, MBNL2, MBTPS1, MCF2L2, MCMBP, MCOLN3, MED10, MED20, MED22, MED27, MED6, MED9, MEDAG, MEIS2, MEMO1, MEOX1, MEST, METRN, METRNL, METTL22, MFAP1, MFGE8, MFHAS1, MFSD12, MGST1, MGST3, MIB1, MICALL2, MID1IP1, MIDN, MIEF1, MIEF2, MIMS1, MIS12, MIX23, MKNK2, MKRN2, MMADHC, MMP25, MNDA, MOAP1, MOB1A, MORF4L2, MPDU1, MPHOSPH6, MPP3, MPRIP, MPV17, MPV17L2, MPZL2, MRAS, MRFAP1, MRPL14, MRPL3, MRPL35, MRPL47, MRPS18A, MRPS7, MSANTD4, MSC, MSL3, MSN, MT1A, MT1M, MTERF3, MTHFD1L, MTHFD2L, MTPN, MTRFR, MUL1, MUSTN1, MXD1, MYADM, MYADML2, MYBPH, MYC, MYF6, MYH15, MYH9, MYL12A, MYO18A, MYO18B, MYO19, MYO1C, MYO7B, MYO9A, MYO9B, MYOD1, MYOF, MYOG, MYOM2, MYOM3, MYOT, MYPN, N4BP2L2, NAA38, NAB2, NABP1, NADK, NAIF1, NANOS1, NANP, NAP1L5, NAPG, NAT9, NATD1, NCBP2, NCBP3, NCEH1, NCF2, NCK1, NCKAP1, NCOA1, NCOA5, NDEL1, NDRG1, NDUFAF8, NECTIN2, NEDD4, NEIL2, NENF, NES, NET1, NEU1, NEXN, NFAT5, NFIL3, NFKB2, NFKBIZ, NFX1, NFYA, NGDN, NGF, NGFR, NHERF2, NIBAN2, NIPA2, NKD2, NKRF, NKX3-1, NMT1, NNMT, NOAZFP, NOCT, NOM1, NOPCHAP1, NPAS2, NPC1, NPDC1, NPIPB3, NPIPB4, NPIPB5, NPLOC4, NPTX2, NR4A1, NR4A2, NR4A3, NRAP, NRARP, NRBF2, NRBP1, NRG2, NRP1, NRXN2, NSMCE3, NSMCE4A, NSRP1, NSUN4, NTN4, NUDT13, NUDT4, NUDT4B, NUFIP2, NUP188, NUP35, NUP50, NUP88, NUTF2, NXF1, NXN, NXT1, OAZ1, OGFOD1, OPA3, OPN1SW, ORAI1, ORAI2, OSBPL2, OSBPL6, OSBPL8, OSBPL9, OSER1, OSGEP, OSMR, OSTC, OTUD6B, OTUD7B, P2RX5, P2RY2, P3H3, P4HA1, P4HA2, PACRG, PACSIN3, PAFAH1B2, PAICS, PAK2, PALLD, PANX1, PAPOLA, PARD3, PBDC1, PCDH18, PCDH9, PCGF5, PCNT, PCSK6, PDCD10, PDCD7, PDE10A, PDE4B, PDE4D, PDE7A, PDE8A, PDGFA, PDGFB, PDIA3, PDK4, PDLIM3, PDLIM4, PDLIM5, PDXK, PEA15, PEDS1, PEF1, PELO, PEX5L, PFN1, PFN2, PGAM1, PHACTR4, PHC2, PHF1, PHF13, PHF5A, PHLDA1, PHLDA3, PHTF1, PI4K2A, PI4K2B, PI4KB, PICALM, PIEZO1, PIK3R1, PIM1, PIP5K1A, PITPNA, PITPNB, PITPNC1, PJA2, PKDCC, PKIA, PKIG, PKMYT1, PKN3, PKNOX1, PKNOX2, PLA2G15, PLA2G2A, PLAU, PLAUR, PLB1, PLCXD2, PLEKHA1, PLEKHA6, PLEKHB2, PLEKHF2, PLEKHG1, PLEKHG2, PLEKHM1, PLEKHO1, PLEKHO2, PLIN2, PLIN3, PLK2, PLK3, PLPP1, PLPP3, PLSCR1, PLXNA1, PLXNA2, PLXNA3, PMM2, PMP22, PNP, PNPLA2, PNPLA8, PNRC2, POGK, POGLUT1, POLE4, POLR2A, POLR2H, POLR2L, POLR2M, POLR3A, POP1, POR, POU3F1, PPARD, PPARGC1A, PPFIA4, PPIL1, PPIL4, PPM1B, PPM1D, PPME1, PPP1R10, PPP1R12C, PPP1R13L, PPP1R14A, PPP1R15A, PPP1R18, PPP1R27, PPP1R3D, PPP1R3F, PPP2CA, PPP2CB, PPP2R1B, PPP2R5A, PPP3R1, PPP4R1, PPP4R2, PPP4R3A, PPP6R1, PPTC7, PRAG1, PRCC, PRDM15, PRDM2, PRDX1, PRELID1, PRELID3B, PREPL, PRG4, PRKAB1, PRKAG2, PRKCA, PRKG1, PRMT6, PRNP, PROCR, PRPF19, PRPS1, PRRT4, PRUNE2, PSMA3, PSMA5, PSMB1, PSMB4, PSMC4, PSMC6, PSMD11, PSMD12, PSMD3, PSMD6, PSME2, PSME4, PSMG3, PSPC1, PTDSS1, PTGER3, PTGFR, PTGIR, PTMA, PTMS, PTPDC1, PTPN1, PTPN2, PTPN21, PTPN9, PTPRE, PTPRJ, PTTG1IP, PTX3, PURB, PVR, PWWP2B, PXDC1, PXYLP1, PYDC1, PYGL, QKI, QSOX2, RAB11A, RAB11FIP3, RAB15, RAB17, RAB18, RAB1A, RAB21, RAB35, RAB3IP, RAB5C, RABGGTB, RABL6, RAI2, RAMP3, RANBP2, RANBP6, RAP1A, RAP1B, RAP1GAP2, RAP1GDS1, RAPGEF2, RAPGEF4, RARA, RARRES1, RASGEF1B, RASL11B, RASSF5, RASSF8, RBBP8, RBM10, RBM12, RBM12B, RBM14, RBM15, RBM15B, RBM18, RBM20, RBM39, RBM7, RBM8A, RBMX, RCAN1, RCHY1, RDH10, RDH14, REEP5, RELB, RELL1, RELT, RETREG1, REX1BD, REXO2, RFLNB, RGS16, RGS6, RHBDF1, RHEB, RHOBTB2, RHOC, RHOG, RHOU, RICTOR, RIF1, RIMKLB, RIMS4, RIOK1, RIPOR2, RLF, RMC1, RND3, RNF10, RNF103, RNF114, RNF115, RNF122, RNF128, RNF139, RNF144B, RNF145, RNF146, RNF149, RNF34, RNF6, ROM1, RPF1, RPL22L1, RPN2, RPRD1B, RPS27L, RPS6KL1, RRAD, RRAGC, RRAS2, RRBP1, RSPO3, RSRC2, RTL6, RTL8B, RTN3, RUBCN, RUBCNL, RUNX1, RUSC2, RXRG, RYBP, S100A11, S100A16, S100A2, S100A8, S100A9, S100PBP, S1PR2, S1PR3, S1PR4, SACK1G, SACM1L, SAMD10, SAMD4A, SAMD4B, SAR1A, SAT1, SBDS, SBF1, SBK3, SBNO2, SCAF1, SCD, SCFD1, SCHIP1, SCN3B, SCN5A, SCRIB, SCX, SCYL2, SDC4, SDCBP, SEC13, SEC22B, SEC23B, SEC24A, SEC24D, SEC61A1, SEC61B, SEC62, SEH1L, SEL1L2, SELENOK, SELENON, SELENOS, SELENOT, SELL, SELP, SEMA3C, SENP3, SEPTIN9, SERPINA1, SERPINA3, SERPINB1, SERPINB8, SERPINB9, SERTAD1, SERTAD3, SESN2, SETD4, SETDB2, SF1, SFMBT1, SFPQ, SFXN5, SGK1, SGMS2, SH2B3, SH2D5, SH3BP5, SH3D19, SH3RF1, SHB, SHC1, SHLD3, SHQ1, SIK1, SIK2, SIK3, SIKE1, SIPA1L2, SIPA1L3, SIRAL1, SIRT1, SKIC8, SLAIN2, SLC11A1, SLC12A4, SLC14A1, SLC15A4, SLC16A1, SLC16A5, SLC16A9, SLC17A5, SLC19A2, SLC22A5, SLC25A16, SLC25A19, SLC25A22, SLC25A24, SLC25A30, SLC25A44, SLC27A4, SLC2A8, SLC2A9, SLC31A1, SLC35B4, SLC35F2, SLC35F5, SLC35F6, SLC35G2, SLC36A1, SLC37A1, SLC38A1, SLC39A10, SLC39A14, SLC39A3, SLC39A7, SLC3A2, SLC45A4, SLC4A4, SLC50A1, SLC5A3, SLC5A6, SLC66A1, SLC66A2, SLC6A8, SLC9A1, SLC9B2, SLCO2A1, SLCO4C1, SLCO5A1, SLIRP, SLK, SLMAP, SLN, SMAD1, SMAD3, SMAP2, SMARCB1, SMARCD1, SMC5, SMCO4, SMG1, SMG9, SMIM11, SMIM12, SMIM29, SMNDC1, SMPDL3A, SMPX, SMS, SMTNL2, SNN, SNORC, SNRK, SNRPB2, SNRPD1, SNRPE, SNRPF, SNTA1, SNW1, SNX11, SNX25, SNX6, SOAT1, SOCS1, SOCS3, SOCS6, SOCS7, SOD1, SORBS2, SORT1, SOX18, SOX4, SOX8, SOX9, SPAG5, SPAG9, SPART, SPCS3, SPECC1, SPEN, SPHK1, SPINDOC, SPMIP1, SPOCK1, SPON1, SPPL2A, SPRED1, SPRY1, SPRY3, SPSB2, SPTAN1, SPTLC2, SPTSSA, SQSTM1, SREBF2, SRGAP1, SRP19, SRPK2, SRPRB, SRPX, SRSF1, SRSF10, SRSF3, SRSF4, SRSF5, SRSF8, SRXN1, SS18, SS18L1, SSBP4, SSH1, SSNA1, SSUH2, SSX2IP, ST3GAL1, ST3GAL5, ST7L, ST8SIA2, ST8SIA4, STAC, STAM, STARD8, STAU1, STC1, STEAP1, STEAP4, STIP1, STK17A, STK17B, STK25, STK40, STOM, STRIP2, STRN, STRN3, STRN4, STX12, STX18, STX3, STX5, STXBP2, SUB1, SUGP2, SUN2, SUSD6, SUV39H2, SYNJ2, SYNPO2, SYT7, TADA2A, TAF7, TAF9, TAGLN2, TASOR2, TATDN1, TAX1BP1, TBC1D15, TBC1D22B, TBCA, TBCD, TBL2, TBX1, TBX3, TCAF2, TCAP, TCF12, TCF7L1, TCIM, TDG, TDP1, TDRD10, TEAD3, TEAD4, TEK, TENT4A, TEP1, TERF2, TERF2IP, TFE3, TFG, TFPI, TGFB1, TGFB2, TGFB3, TGFBR1, TGIF1, TGM2, THBD, THBS1, THBS2, THOC6, THPO, TIAM2, TIGD5, TIMM10B, TIMM17A, TIMM22, TIMM8A, TIMP1, TIMP3, TINAGL1, TIPRL, TJP1, TKT, TLE3, TLE4, TM2D2, TM4SF1, TM4SF19, TM9SF3, TMC6, TMCC1, TMEM100, TMEM108, TMEM158, TMEM161B, TMEM165, TMEM167B, TMEM181, TMEM183A, TMEM191B, TMEM214, TMEM216, TMEM233, TMEM248, TMEM259, TMEM263, TMEM38B, TMEM40, TMEM43, TMEM50A, TMEM60, TMEM63B, TMEM87A, TMOD1, TMSB10, TMSB4X, TMT1B, TMX2, TNC, TNFAIP3, TNFAIP6, TNFRSF10B, TNFRSF12A, TNFRSF1A, TNFRSF1B, TNFSF10, TNFSF14, TNPO1, TOB1, TOLLIP, TOMM34, TOMM70, TOP1, TOR3A, TP53, TP53BP2, TP53INP2, TP53RK, TPD52L1, TPM4, TRA2A, TRA2B, TRAF2, TRAF3, TRAF5, TRAF6, TRAF7, TRAFD1, TRAM2, TRAPPC2B, TRIB2, TRIM35, TRIM38, TRIM4, TRIM54, TRIM55, TRIM8, TRIM9, TRIOBP, TRMT5, TRMU, TRPM7, TRPV2, TSC22D2, TSNAX, TSSC4, TTC19, TTC9, TTL, TTYH3, TUBA1B, TUBA1C, TUBB, TUBB2A, TUBB4B, TUBB6, TUBG1, TUBG2, TVP23B, TWF1, TWF2, TXNDC11, TXNIP, TXNL4B, TYW5, UBA52, UBAC2, UBALD1, UBASH3B, UBE2A, UBE2D3, UBE2E2, UBE2G2, UBE2J1, UBE2N, UBE2Q1, UBE2QL1, UBE2R2, UBE2W, UBE2Z, UBLCP1, UBOX5, UBP1, UBQLN1, UBR7, UBXN2A, UBXN4, UCN, UGCG, UGDH, UGGT1, UIMC1, UPP1, UQCC4, URGCP, USB1, USP12, USP2, USP28, USP47, USP54, UTP11, UTP3, UXS1, VAMP5, VAPA, VASN, VAV1, VAV2, VCAM1, VCAN, VCF1, VCL, VCP, VDR, VEGFA, VGLL2, VGLL3, VGLL4, VLDLR, VMP1, VPS26C, VPS37A, VPS54, VPS72, VWA1, VWCE, WBP2, WDR1, WDR17, WDR20, WDR37, WDR44, WDR45B, WDR53, WDR82, WEE1, WHAMM, WIPF3, WIPI1, WNT11, WNT9A, WTAP, XBP1, XIAP, XIRP1, XIRP2, XPO6, YAF2, YEATS2, YKT6, YTHDF1, YTHDF2, YWHAG, YWHAH, YWHAQ, YWHAZ, ZBED4, ZBED5, ZBTB2, ZBTB21, ZBTB43, ZBTB47, ZBTB49, ZC3H12A, ZC3H3, ZCCHC10, ZCCHC2, ZCCHC7, ZDHHC13, ZDHHC17, ZDHHC18, ZDHHC23, ZDHHC5, ZDHHC6, ZFAT, ZFHX3, ZFP36, ZFP36L1, ZKSCAN1, ZMAT2, ZMAT3, ZMIZ1, ZMYM5, ZNF121, ZNF141, ZNF146, ZNF181, ZNF202, ZNF207, ZNF239, ZNF274, ZNF280C, ZNF281, ZNF317, ZNF326, ZNF35, ZNF354A, ZNF367, ZNF385B, ZNF385D, ZNF408, ZNF470, ZNF473, ZNF485, ZNF513, ZNF518B, ZNF540, ZNF550, ZNF579, ZNF584, ZNF586, ZNF587, ZNF598, ZNF629, ZNF655, ZNF672, ZNF689, ZNF697, ZNF706, ZNF747, ZNF774, ZNF778, ZNF787, ZNF79, ZNF821, ZNFX1, ZNRF3, ZSCAN29, ZSWIM6, ZUP1, ZYX
Column: 44319_2024_299_MOESM6_ESM.xlsx-Data_EV4-Human_only_DEGs

Genes (314): AATF, ABCE1, ACTR3B, AEN, AHSA1, AK6, ALG3, ALG8, AMPD2, ANKRD13B, APEX1, ATG3, BAG5, BCAP29, BMS1, BOP1, BRIX1, BTF3L4, BYSL, BZW1, C1QBP, CCDC47, CCDC86, CCT2, CCT3, CCT4, CCT5, CCT6A, CCT7, CCT8, CDC37, CDV3, CEBPZ, CHCHD4, CLPTM1L, CNBP, COMTD1, CPSF3, CTU1, CTU2, DARS1, DAZAP1, DCAF13, DDX21, DDX24, DDX31, DDX54, DDX56, DHX15, DHX30, DHX33, DKC1, DNAJC2, DNAJC21, DNAJC25, DNTTIP2, DPH2, DUS3L, E2F4, EEF1D, EEF2KMT, EIF1AD, EIF2S1, EIF2S2, EIF3B, EIF4A1, EIF4A3, EIF5B, EMG1, ERLIN1, ETF1, EWSR1, FARSA, FKBP4, GART, GATAD2A, GMFB, GNL2, GNL3, GPATCH4, GPN2, GRWD1, GSPT1, GSTO1, GTPBP4, HDAC2, HEATR1, HNRNPA0, HNRNPAB, HNRNPDL, HNRNPR, HSF1, HSP90AA1, HSPA4, HSPA8, HSPA9, HSPD1, HSPE1, HSPH1, IARS1, ILF2, ILF3, IMPDH1, IMPDH2, IVNS1ABP, JAGN1, JMJD6, JOSD1, JPT2, KBTBD8, KPNA2, KPNB1, LAP3, LARP4, LIG3, LMNA, LMNB2, LRP3, LRRC59, LSG1, LTV1, LYAR, MAFK, MAK16, MARCHF5, MARS2, MAT2A, MBD3, METTL1, MLLT11, MPHOSPH10, MRM1, MRPL17, MRPL32, MRPL50, MRTO4, MTPAP, MTRR, NAA15, NAA25, NAA50, NACC1, NARS1, NAT10, NCS1, NDUFAF4, NIFK, NIP7, NLE1, NMD3, NME1, NME2, NOB1, NOC3L, NOL10, NOL11, NOLC1, NOP14, NOP16, NOP56, NOP58, NPM1, NPM3, NT5DC3, NTPCR, NUCLEOLIN, ODC1, PAK1IP1, PAQR9, PDCD11, PDCD2, PDE12, PDSS1, PES1, PFDN2, PGAM5, PHB1, PHYKPL, PIGW, PINX1, PISD, PLAA, PNN, PNO1, POLR1A, POLR1B, POLR1C, POLR1F, POLR1G, POLR2E, POLR3D, POLR3E, PPAN, PPAT, PPIA, PPID, PPIF, PPP5C, PPRC1, PRMT3, PRPF4, PSME3, PSMG1, PTRH2, PUM3, PUS1, PUS3, PUS7, QTRT2, RAD23B, RAN, RANBP1, RANGAP1, RARS1, RCC2, RCL1, RCN1, RIOK2, RIOX2, RNASEH1, RNF4, RPF2, RPL36A, RPL36AL, RPL7L1, RRN3, RRP12, RRP1B, RRP7A, RRP9, RRS1, RSL1D1, RSL24D1, RTCB, RUFY3, SCO1, SDAD1, SEC31A, SELENOI, SEPHS2, SET, SLC16A6, SLC25A5, SLC7A1, SLC7A5, SMARCA4, SMG5, SMYD5, SNRPA1, SNRPB, SNU13, SPIRE1, SRM, SRP72, SRPK1, SRSF2, SRSF6, SRSF7, SSB, ST6GALNAC4, STC2, STRAP, SYNCRIP, TAF1D, TAF5L, TCP1, TDRD3, THAP12, THUMPD3, TIMCC, TIMM9, TMA16, TMEM11, TOMM22, TOMM40, TOMM5, TRAPPC4, TRIM27, TRMT10C, TRMT61A, TRNT1, TSLIG3A, TTF2, TWNK, UBA2, UBAP2L, UBE2Q2, UBIAD1, UCK2, URB1, URB2, USPL1, UTP14A, UTP15, UTP18, UTP25, UTP4, VARS1, WDR12, WDR3, WDR36, WDR4, WDR43, WDR46, WDR55, WDR74, XPO5, YARS1, YRDC, ZC3H15, ZC3H8, ZDHHC9, ZMIZ2, ZPR1
Column: 44319_2024_299_MOESM6_ESM.xlsx-Data_EV4-Overlapping_DEGs

Genes (602): AASDH, AASDHPPT, ABCA2, ABCB6, ABCF1, ABCF2, ABHD11, ABHD14A, ABHD17C, ACACA, ACBD6, ACTL6A, ACY1, ADH5, ADPGK, AFG2B, AFG3L2, AGPAT5, AHCTF1, AIMP2, AKAP1, AKT1, AKT1S1, ALDH18A1, ALKBH1, ANKRD13C, ANKRD49, ANP32B, AP1AR, AP1M1, AP3S2, APLN, APRT, ARHGDIG, ARMC5, ARMC6, ASB1, ATAD3A, ATG2B, ATG9B, ATIC, ATMIN, ATP13A1, ATXN2L, AVEN, B3GALT6, BAG2, BANF1, BCS1L, BID, BLZF1, BRI3BP, BTF3, BUD23, BZW2, CAD, CAMK2A, CAND1, CARM1, CCNE2, CCNH, CD320, CDC16, CDC25A, CDC34, CDK5RAP3, CEP43, CFAP298, CLNS1A, CLUH, CMTR2, CNPPD1, COA4, COLGALT1, COPS7A, COX19, CPSF1, CREBZF, CRLS1, CRTC1, CSE1L, CTPS1, CUL9, CYP20A1, CZIB, DBT, DCAF7, DCTD, DCUN1D2, DCUN1D5, DDAH1, DDI2, DDX1, DDX10, DDX18, DDX23, DDX27, DDX39B, DDX46, DDX55, DENR, DFFA, DHODH, DHRS13, DHX29, DHX38, DIPK1B, DIXDC1, DNAAF5, DNAJA3, DNAJC11, DNPH1, DOHH, DPH1, DPH5, DPP3, DTD1, DUS4L, DYNLL2, EARS2, EBNA1BP2, ECD, EEF1A1, EEF1AKMT4, EEF1B2, EEF1E1, EEF1G, EEF2, EIF1AX, EIF2A, EIF2B1, EIF2B3, EIF2B5, EIF3A, EIF3C, EIF3D, EIF3E, EIF3G, EIF3L, EIF4A2, EIF4B, EIF4EBP1, EIF5A, ELAC2, ELL, ELP1, ELP2, ELP3, ENDOV, ENTPD6, ENY2, EPOP, EPRS1, ERCC6L2, ERGIC1, ERH, ESF1, EXOSC1, EXOSC2, EXOSC5, EXOSC6, EXTL1, FAHD1, FAM120A, FAM120C, FAM185A, FAM219B, FAM228B, FAM3C, FASTKD1, FASTKD4, FBL, FNDC10, FOCAD, FOXN2, FPGS, FTSJ3, FZD9, G3BP1, G6PC3, GAR1, GCN1, GCSH, GEMIN4, GEMIN5, GEMIN6, GFER, GGCT, GID4, GLMN, GORASP1, GPN1, GRPEL2, GSTCD, GTF2I, GTF2IRD2, GTF3A, GTF3C4, GTPBP3, H2AX, HARS1, HDGF, HEATR3, HEMK2, HGH1, HMBS, HNRNPA1, HNRNPF, HNRNPL, HPDL, HSD17B7, IFRD2, IMPA2, IPO4, IPO5, IPO7, IPPK, IRF2BP2, JPH4, KARS1, KAT14, KAT2A, KCNN1, KHDRBS1, KLHDC2, KLHL2, KLHL21, KMT5A, KNOP1, KRR1, KTI12, L2HGDH, L3MBTL2, LARP1, LARP7, LARS1, LARS2, LAS1L, LIMK2, LINGO3, LINS1, LIPT1, LIPT2, LLPH, LRPPRC, LRRC47, LRRC58, LSM11, LSM2, LUC7L, LYPLA2, MARK3, MARS1, MBTPS2, MCM3, MCM8, MCRIP2, MCTS1, MDN1, MED21, METAP2, METTL13, METTL16, METTL8, MGA, MIA2, MIF, MIOS, MLH1, MLLT1, MMACHC, MOGS, MRI1, MRM3, MRPL16, MRPL19, MRPL36, MRPL46, MRPL57, MRPS18B, MRPS2, MRPS27, MRPS30, MRPS35, MSTO1, MTA1, MTERF4, MTHFD1, MTREX, MTX3, MYBBP1A, NAA10, NAA16, NACA, NCBP1, NCDN, NCLN, NCMAP, NDC1, NEURL4, NHLRC1, NHP2, NIN, NKAIN1, NLN, NME4, NMNAT3, NOA1, NOC2L, NOC4L, NOL12, NOL6, NOL8, NOL9, NOMO1, NOP10, NOP2, NOP9, NPEPL1, NR2C2AP, NSA2, NSUN2, NSUN5, NT5DC2, NTMT1, NTNG2, NTSR2, NUCKS1, NUDC, NUDCD1, NUDCD2, NUDT6, NUFIP1, NUP155, NUP205, NUP210, NUP42, NUS1, NVL, OLA1, OTUD4, PA2G4, PABPC1, PABPC4, PARP1, PCBP1, PCBP4, PCED1A, PCGF6, PCYOX1L, PDF, PDXP, PHB2, PIGT, PKDREJ, POLD2, POLDIP2, POLR1D, POLR1E, POLR3B, POLR3G, POLR3H, POLRMT, POM121, POMGNT2, PPM1G, PPP1R14B, PPP2R2A, PREP, PRMT1, PRMT5, PRMT7, PRORP, PRPF31, PRPF40A, PRRC2A, PSMB10, PSMG2, PTCD3, PTER, PTGES3, PTPN11, PUM1, PUS7L, PUSL1, PWP1, PWP2, PYCR1, PYCR2, QDPR, RABEPK, RACK1, RAE1, RANGRF, RARS2, RBFA, RBM17, RBM19, RBM25, RBM34, RBMX2, RCC1L, REEP6, RFX5, RGCC, RGP1, RIOX1, RMP64, RNF126, RNF157, RNF187, RNF44, RNFT1, RNMT, RNPS1, RORC, RPAP3, RPL10A, RPL11, RPL12, RPL13, RPL13A, RPL15, RPL17, RPL18, RPL18A, RPL19, RPL22, RPL23, RPL26, RPL27A, RPL28, RPL3, RPL31, RPL32, RPL34, RPL4, RPL5, RPL6, RPL7, RPL7A, RPL8, RPL9, RPLP1, RPP14, RPP38, RPP40, RPS11, RPS12, RPS14, RPS15, RPS15A, RPS18, RPS19, RPS2, RPS25, RPS26, RPS3, RPS4X, RPS5, RPS7, RPS8, RPSA, RRAGB, RRP15, RRP8, RSAD1, RUVBL1, RUVBL2, RXRB, SAC3D1, SAYSD1, SCAMP4, SCFD2, SCO2, SEC61A2, SELENOH, SENP2, SERBP1, SF3A2, SF3B3, SHMT1, SIGMAR1, SIMC1, SINHCAF, SLC19A1, SLC20A1, SLC25A17, SLC25A39, SLC35A4, SLC35C1, SLC35G1, SLC35H1, SLC38A10, SLC39A11, SLC4A7, SLC52A2, SLC7A6, SLC9A8, SLX9, SMARCC1, SMYD2, SNAPC4, SND1, SNRPA, SNX5, SPOUT1, SUPV3L1, SURF2, TAF4B, TAGAP, TANGO6, TARDBP, TARS1, TARS2, TARS3, TATDN2, TBL3, TCERG1, TELO2, TEX10, TFAM, TFAP4, TFB2M, TFDP1, THADA, THEM6, THG1L, THOP1, THUMPD1, TIMM10, TLE6, TMBIM1, TMED5, TMEFF1, TMEM123, TMEM17, TMEM186, TMEM201, TMEM267, TMEM33, TMEM41A, TMEM69, TOMM20, TOMM70, TOP2B, TP53, TPR, TPRKB, TRIM28, TRIM65, TRMT1, TRMT10A, TRMT6, TRUB1, TSEN2, TSR1, TTC27, TTLL4, TUBB, TUT1, TXNL4A, TXNRD1, TXNRD3, UBE3A, UBE3D, UBL4A, UBQLN4, UBR1, UNG, URI1, USP10, USP14, USP16, USP31, USP36, USP5, UTP20, UTP6, VARS2, VMA22, VPS13B, WARS1, WDR18, WDR41, WDR5, WDR75, WDR77, WIZ, XPOT, XRCC5, XRCC6, XXYLT1, YAE1, YARS2, ZBTB12, ZC3H7B, ZMPSTE24, ZMYND19, ZNF112, ZNHIT6, ZNRD2
Column: 44319_2024_299_MOESM6_ESM.xlsx-Data_EV4-Mouse_only

Paper: PMC11624283 (part 3 of 4)
